Paper: PMC12578850
Gene lists read by software from the paper's tables and supplementary files (Rummagene). Names were converted to human gene symbols, whatever the organism studied; row order is not kept.

Column: 41598_2025_22053_MOESM8_ESM.docx-0-Gene_Symbol
Genes (11): FOXP3 GATA3 IFNG IL10 IL12A IL12B IL2 IL4 IL6 TGFB1 TNF
